Source: Rummagene, which extracts columns of genes from supplementary tables. Genes are given as human symbols even where the study used another organism, and not in the table's order.

Genes (15): AKT3, CHEK2, CTNNB1, CDK4, ALK, CDKN2A, ERBB3, AR, ARAF, AKT1, AKT2, ERBB4, EGFR, ERBB2, BRAF
Column: jcp-2022-208625.nxml-Table_2-DNA_hotspots

Genes (15): GNA11, IDH1, FLT3, IDH2, FGFR1, GNAQ, KRAS, ESR1, GNAS, FGFR4, FGFR3, MAP2K1, HRAS, FGFR2, KIT
Column: jcp-2022-208625.nxml-Table_2-CNV

Genes (15): SMO, MAP2K2, RAF1, RET, MET, PTEN, NTRK3, PDGFRA, PIK3CA, NTRK2, ROS1, NTRK1, TP53, NRAS, MTOR
Column: jcp-2022-208625.nxml-Table_2-Fusions

Genes (14): ERBB2, ALK, FGFR2, FGFR3, AR, PTEN, CD274, MET, CDKN2A, ERBB3, PIK3CA, FGFR1, EGFR, KRAS
Column: jcp-2022-208625.nxml-Table_2-Unnamed_3

Genes (9): FGFR1, NRG1, FGFR2, MET, NTRK1, ESR1, FGFR3, BRAF, ALK
Column: jcp-2022-208625.nxml-Table_2-Unnamed_4

Genes (9): RSPO2, NTRK2, NTRK3, AR, RET, EGFR, RSPO3, ROS1, NUTM1
Column: jcp-2022-208625.nxml-Table_2-Unnamed_5

Paper: PMC10958377
